Paper: PMC4403257 (part 1 of 2)
Gene lists read by software from the paper's tables and supplementary files (Rummagene). Names were converted to human gene symbols, whatever the organism studied; row order is not kept.

Column: supp_29.8.803_Table_S4Myc_Chip-Seq_and_RNA-Seq_analysis_of_reprogramming_cells.xlsx-10-Myc_bound_act_genes_D2-Myc-induced_target_genes_at_D2
Caption: Supplemental Material
Genes (1931): SMIM11, DOC2A, APEX2, FOXM1, HAUS1, CDC40, KIF20B, SNRPA1, MPHOSPH10, NRF1, DLGAP5, PPARGC1B, SORD, PRELID3A, PPIH, EWSR1, TIMM23, HNRNPA2B1, FASTKD5, NUP214, GUK1, GIN1, HUS1, OXA1L, SF3A2, DDX47, EPRS1, PPHLN1, DPY30, HDGFL3, HNRNPM, MTFR2, SYNE2, PHTF2, FBXO9, KDM1A, MRPS17, IVNS1ABP, DNAJC2, MSL2, DPH6, MOGS, USP1, RFC1, SAE1, HJURP, EIF3G, TAF6, DDI2, KCTD13, MAPRE2, RTKN, NSMCE4A, EZR, RAB33B, RPP25, SF3A3, ESCO2, LAP3, VAV3, AASDH, ATXN7L2, ACACA, MIPEP, ENGASE, PRPF31, BBS12, RIF1, PEX10, SLC7A6OS, PUSL1, NETO2, TKT, MRPS35, U2AF1, MCM6, UQCRFS1, TTK, ELF2, CEP152, ZCCHC10, GEN1, MCM8, LTB4R2, TUBGCP4, TOE1, MAZ, ATP2A3, SLC4A1AP, SNRNP200, ERI1, RNF123, GAS2L3, AARSD1, RBM8A, RBCK1, ETV5, POGLUT2, HELLS, CYYR1, SH3BGRL2, IMP4, WNT16, MBOAT2, ZWILCH, CNOT9, INO80B, ZFP64, MXI1, TAF8, PSMD12, CENPA, PPAT, SRSF6, DNAJC15, RAD21, MREG, COX15, B4GALNT4, LIN28B, RAD51, IMMT, HNRNPDL, SENP3, NELFA, NAMPT, INSM1, SNRNP35, TRMT1, THAP11, NUBP2, COQ4, SYNM, SLC25A32, HMBS, DUSP16, SPDL1, LIAS, DCLK2, HNRNPC, HSPBP1, MYG1, GINS4, CENPU, NIPSNAP1, RRAGB, MTREX, SLC25A39, NOM1, TOMM70, ATP5F1C, USP50, SHISA3, RBM26, LIG3, UCHL1, FAM169A, WDR3, OTUD6B, GET1, RPP30, CDAN1, INTS4, HSPA8, GREB1L, DNAJA3, MRPS2, U2AF2, THUMPD1, L2HGDH, SUZ12, CMTR2, NUDT5, NIT2, NUP188, KTI12, GCLM, KNL1, EIF3H, PPP1R14C, MARS2, CSTF2, TRMT6, TELO2, CLCN3, SF1, NDUFS7, DCUN1D5, SDF2L1, TMEM201, HMGN3, RABGGTA, PRP4K, TFB2M, ACAD9, SERGEF, ACTR5, ADPRS, TUBA1C, RANBP1, TMEM39B, ACOT1, HIRIP3, MST1, ECSIT, STRAP, BAG4, HDAC2, TBP, MRI1, CASP8AP2, CCAR1, SSBP1, CHAF1B, APOO, HAT1, KIF15, ZNRF3, STARD7, EIF2B4, ACTL6A, G2E3, FARSB, CARS2, ARRDC2, TRIM11, RAE1, SUPT3H, ELP3, RPP38, NUDT8, CENPN, DTL, GTF2E2, HNRNPU, IPO5, FIG4, NOL10, EXO1, ZNHIT3, DRG2, HNRNPF, CELSR2, TM2D3, NARS2, MRPS26, SNU13, IMPDH1, CITED1, UQCRC2, TMOD2, ENOPH1, TDP1, WDR82, EIF2A, ARHGAP39, DHX30, DDX39A, MCM10, SOX11, RIOK1, RPAP2, UTP4, ANGEL1, DTYMK, MRPL34, ACP1, NDUFAF4, IQGAP2, SLC35D1, SKIC3, TK1, FTSJ1, POLR3G, LAGE3, CDCA2, PNPLA3, PAM16, SH2B2, MRPL3, NUBPL, CD24, PPP2R5D, FAM199X, RBM25, PSMA7, MIPOL1, SCRN2, LSM3, H2AZ1, ANKRD49, CHCHD5, DSCC1, CCT6A, HAUS6, POLE3, CPSF6, MRPS18A, PDHB, EXOC6, ATP5MC3, LARP1B, KIF21A, HSPA9, CDC25C, LIPT2, ELP2, HSPH1, HACD3, BCKDHB, SEC14L5, MCMBP, ADAT1, FTSJ3, RCC1L, ASRGL1, SENP1, SPC24, CHD1L, GTF2H4, GRTP1, YTHDC1, WDR70, LSM1, NUP88, RBBP6, DUS4L, ABCB8, GNPNAT1, COQ6, ALG6, MBD4, SPR, KDM2B, NUP93, RAD51D, ESPL1, BTBD19, MRPL51, ZNG1A, FAM111A, ATRIP, FYTTD1, BCL7A, ALDH9A1, FXN, CDC25A, GPM6B, CBX5, GMEB1, SUPT16H, DCAF4, LSM2, SMARCD2, BDH1, AKAP8, CLK4, LSM4, NDOR1, RAD1, TMEM33, MECR, PAQR9, MDM4, NAA20, PSPC1, TTC23, AIMP1, HEATR3, EIF4A1, PRPF40A, NAA15, FZD10, EIF4A3, EIF5A2, STIP1, NAA16, CENPP, SDHD, POLR2D, GNL2, PRPF8, INTS10, BRCA1, POLH, EME1, ETF1, BIRC5, OSGEPL1, MRPL15, CNOT10, TBKBP1, DPH5, UTP3, SULT2B1, GNE, QSER1, CEP43, RP9, DDX3X, MRPS5, HMGXB3, RMND5A, DGKA, GTPBP10, TSEN2, SLC6A15, PPP2R1B, CIAO2A, MCM3AP, SLC25A28, NEFL, HNRNPAB, EIF2S1, WDR75, MRPL35, NR1D1, MND1, MAPKAPK3, TIMM44, GGCT, ATOX1, TTLL4, SLC25A26, AFG2B, CCT8, RALGAPA1, MED19, SLTM, OVCA2, AK2, ATP13A1, ARMC6, FABP5, BUD23, MYH7B, BPNT1, TSLIG1, PUS1, FKBP11, MRPL40, EIF3M, RHEBL1, CEP55, PAXIP1, FUS, ASL, FGFBP3, ARFIP2, EIF3I, MIGA1, GLT1D1, DIP2B, DUT, IPO8, NVL, DNAJC21, GCLC, PPP1R8, ELAVL1, SUMO2, NDUFA5, PMPCA, HMGB2, WDR35, POLR2H, SOD2, HAP1, TST, SKIC8, SNRPD1, CCT4, DCAF17, NAA38, TMTC3, DIS3, NCAPD3, SHQ1, GNB1L, YTHDF2, RAPGEF4, EEF1E1, RABEPK, FOXD1, CDC14A, TRAF4, EML4, HASPIN, PRPF38B, PCOLCE2, SEH1L, MRPL45, UPRT, MRPL50, CHCHD2, EIF3K, MPHOSPH9, TRMT10C, BTF3, TYW1, PAF1, WDR55, NPM3, POLR2B, ACOT7, KIF18A, PTPMT1, TGIF2, EXOSC9, KAT2A, IDH3G, PARK7, CAMKV, MRM3, NOSIP, DMD, MRPL30, SRSF7, FBXO21, NDRG3, DDX46, NDUFB6, TXN2, CENPM, AQP11, RBM17, GET3, PCNA, CINP, PRMT6, ORC6, LARGE2, GATM, EMB, GLS, CNOT6, WDR36, TOP1, RBM19, DNAAF10, BARD1, SGO1, SF3A1, GTF2E1, DALRD3, PUS3, HARS2, GMPS, SLC39A10, GMFB, TSPAN33, SLC4A11, KLF8, ME2, POP5, EIF2D, RBM10, IFT54, RARS2, ASPNAT, EIF4B, BCLAF1, SVIP, XTBD1, SRBD1, TRAIP, ECD, USPL1, FAM133B, PFAS, NUDC, MAX, PPP4R3B, BRD7, ARHGEF33, GSTCD, MACROD2, PAK6, NDUFA9, NOC3L, EIF3F, CYP27A1, POLR1C, ZCCHC8, SPN, KIF11, GDPD1, PIBF1, ATP6V1C2, MRPL32, LYPD6B, NT5C3A, JAG2, PGAM5, CCNF, B3GALNT2, KIF18B, MED22, COQ5, RANGAP1, WDR18, CCDC77, METTL4, FMNL2, SLC1A3, EZH2, PLS1, HUWE1, POLDIP2, ENDOG, NUDCD1, MMS22L, FBXL19, TPRKB, SMPD4, SMC1A, RASEF, RPRD1B, TSFM, ATP5F1B, GLRX5, DHX15, PHYKPL, PCSK4, APLF, RPA3, GSPT2, TRA2B, HSPBAP1, QPCTL, ZNF750, BSPRY, SAC3D1, CCNA2, NMD3, MBNL3, TNPO1, TTPA, ATP23, TTLL9, SLC25A15, PRR7, SEMA4D, ITPR1, TTF2, DNTTIP2, EFTUD2, EXOSC4, FBXL6, WDR25, RPUSD4, CDC23, CBLL1, NFRKB, NDUFAB1, MKI67, TMEM183A, VPS13A, TERT, NOMO1, JMY, SLAIN1, ACSL5, POLR2F, ZC3HC1, ZRANB3, RTN4IP1, GPR135, GNPAT, CABLES1, CISD3, BICD1, DGKD, CDC7, TMEM11, POLR3F, NDUFS1, TUBG1, PSIP1, MSH3, TSR1, RFC2, DDX20, STOML2, FASTKD3, GEMIN8, ZNRD2, GSPT1, SHPRH, HPDL, NOL6, PFDN2, PSMC3IP, POLR2C, PPIF, EXOSC8, MRPL4, CCDC88C, ASXL2, GFER, NFX1, CCDC117, HDAC10, RFC3, MRPS7, SBNO1, NSUN5, QRSL1, WDHD1, RFC4, NUDCD2, ZNF296, PARP1, WDR73, AIFM1, RHOT2, DDX31, PPIL1, ZBTB32, ANKLE1, POLR3A, RECQL4, KYAT1, PSMG2, FBXO31, MAGOH, TDG, DDX10, GPN3, NCAPG2, LMNB1, PRMT7, GLI1, ATAD2, DUS3L, KCNK5, RB1, UTP15, MNS1, ERCC2, PDF, DDX41, ETAA1, UBAC1, EPHA7, PRDM15, FEN1, ABCF2, HINT1, TOM1L1, IGSF9B, NEURL4, GFM2, NUP43, MTDH, ORC2, PHB1, ADH7, RFC5, DOCK11, ARRB2, UBE2T, OCLN, DLD, PALB2, DENND6B, GPANK1, IDH3A, COX5B, JMJD7, BYSL, DIMT1, DLX2, KIF22, TRNT1, GNAI1, PLEKHG1, RPF1, FBXO5, SAAL1, YRDC, OTULIN, NEFH, CIAPIN1, ABCF1, SF3B5, NCAPH, MTFP1, METTL14, STMN1, RAD54L, DDX52, SLC38A4, METTL13, TYMS, CDCA4, POLR1G, TOMM22, YARS2, LYRM4, COX10, C1QBP, GRSF1, ERI2, NDUFS6, PES1, DROSHA, PRKAA2, POLD3, RBBP8, CRLF3, SETDB2, CEBPA, DIXDC1, PIGB, CWF19L2, PSMD2, NOL11, MCM4, MAP4K1, SNRPC, ACAD8, SLC25A19, SGPP1, LTV1, POLR1F, CDK6, PDXK, E2F2, DCLRE1C, L1TD1, TRIM27, PTGES3, PABIR2, MRPL2, RPIA, THOC5, RXRB, TARS2, DAP3, CCNT1, ZFP41, PPA2, ANAPC1, PSMB3, PRPF38A, FARSA, NDUFB5, MLH1, MDN1, DUS1L, UBE2V2, DLAT, DBR1, LLPH, POLRMT, RARS1, POLR3K, SKP2, NF2, SF3B2, TFDP1, DFFB, TLCD3A, MPP7, ALG13, RFNG, ZNF568, HAUS5, TMEM35A, HAUS3, ABT1, UBE3D, PSMG3, AGPAT5, IGF2BP1, VPS36, IMPA2, CCNK, DAZAP1, GNPTAB, CARM1, PLA2G12A, MRPL20, FASTKD1, YBX1, SPIN4, EIF2AK1, PPP1R7, CNNM3, API5, NUDT12, EIF2B5, MTO1, DHX33, ETFDH, NFS1, PAXBP1, TRMT5, EIF2B3, FANCD2, CBR3, IPO7, NAT10, ITPRIPL1, PDAP1, PTK2B, STC2, LEO1, DHX8, ALPL, EIF4EBP2, LRRC47, MET, TMEM216, LAS1L, POLD1, CXADR, ISYNA1, NDUFA10, PWP1, TCEA2, LARP1, BEND6, FANCI, POLA2, DPH2, ARGLU1, SOX2, RETSAT, THOC3, E2F4, GTPBP1, SFPQ, XPO4, MRPL17, JOSD1, ELP1, NCAPD2, FANCM, MCM2, POLR2G, GINS1, CEP83, ITFG2, NABP2, UQCR10, ADAP1, SNRPD3, MBTPS2, LYSMD2, TIMM10, TUBA1B, GGACT, BLM, HLTF, UQCRC1, ARHGAP11A, RAVER1, FNBP4, PITRM1, POLA1, PDE3B, SNRPB, ACP6, UNK, IRAK1BP1, NAA25, CCT7, CPSF2, ZBED4, ATM, METTL5, ZBTB5, IGFLR1, ORC5, GEMIN4, ING3, POC5, TRERF1, DDX56, ARID2, CWC22, EMC8, NME1, HSP90AA1, GEMIN5, APEX1, ABHD11, ATG9B, POGLUT1, LRPPRC, BMS1, UBE2E1, DHFR, ITGB3BP, TEX10, LPCAT4, EIF4H, LDLRAD3, METTL1, FZD9, HES6, NCAPG, ACTR3B, PDSS1, PNPT1, THUMPD2, TONSL, SFXN1, RNMT, DTNB, TRMT2A, SOD1, RPUSD2, MBLAC2, COMTD1, CYP2S1, PDCD11, MYO19, RAD18, RCOR2, MYBL2, SNRNP70, GRHL1, MCRS1, AFG2A, GOLPH3L, TRIM28, CDCA5, POC1B, SACK1H, NUP210, GPN1, RNASEH2B, AATF, ADRB2, JMJD6, VRK1, CHCHD1, RABGGTB, LINGO3, ASPM, SUCLG1, CEP57, MRPS31, SRSF11, TAF5L, ADARB1, PDCD5, ATAD5, POLI, COPS4, FEM1A, CHAF1A, UBXN2B, NUBP1, LRWD1, CHD7, LEF1, SMC4, CDC25B, GPR155, CBX2, BANF1, SF3B4, OBI1, ATP5PB, RAD51AP1, NASP, RIOK2, EXOSC7, MMP15, PICK1, SAFB2, PTGER3, GTF2H2, GCSH, MRE11, CSE1L, ZDHHC6, ATG4D, PCF11, PRSS36, CDKL2, DAPK1, MTMR1, XPO7, PPIL4, BDP1, TAF1C, GATB, PUS7L, HSPA4, WRAP53, PCSK6, TMEM107, MID2, CNIH4, STARD4, PFDN6, OPA1, G3BP1, DBF4, RACGAP1, RNF187, MRPL42, KIF4A, ADO, RFX7, MTPAP, NUP107, NAF1, NME6, TASP1, MYEF2, OXNAD1, TOMM20, EED, MED18, ZC3H8, TTLL12, HSF1, MRPL48, HDGF, CSNK2A2, PNN, CREBZF, NSL1, UTP11, KPNA3, BCS1L, SNRPD2, EXOG, LSM6, BOP1, MRPL39, PSMA1, CISD1, SMARCAD1, SLC35F2, MCM3, PCNT, MRPL19, PPIL3, GALK1, UTP6, SYNCRIP, CCNB1, DEPTOR, SSB, NUP58, ZNF106, NUP54, PDCD2, TOP2A, OIP5, PTPRU, NFXL1, RBM27, NSA2, FASTKD2, DHRS13, NXF1, HAGH, NRARP, SMU1, CENPQ, GOT1, PMS2, TMEM69, NUDT21, ZMYND19, PBK, KLHDC4, SSBP4, CYCS, CCDC15, MRPS24, PDXP, MTG2, FBXL14, DEK, SARS2, USP39, HNRNPA3, CENPE, GADD45GIP1, TCP1, PDZD4, RBBP4, RBM28, THG1L, CPSF4, MRPL36, CXXC4, DDX19B, TBC1D8, INCENP, PRR18, INTS11, NDUFC2, NAA40, SUV39H1, USP7, RRM2, BLMH, CHERP, CHCHD3, CHCHD4, ILF2, LGALS7, KCNQ5, CHD1, PIGA, TEK, BAZ1B, POLR2E, SRSF10, NSD2, NUCKS1, MSC, NUDT19, SLC16A6, SLC35G1, SLC25A13, TACO1, AP1AR, CENPK, CKS2, TRUB1, YY2, CDV3, XYLB, AVEN, RPL36AL, AQR, ANKRD26, NCOA5, FASN, SLC25A48, SNRPB2, TUBE1, CLPB, FLVCR1, EIF1AD, CYC1, ZNF638, NUP85, PTCD2, NDUFB2, SPAG5, NIF3L1, FLNB, TRA2A, PHB2, VMA12, DDX23, DBT, MRPL12, UTP14A, NUP155, MALT1, BRCA2, PYCR3, HARS1, PCID2, MIIP, PRPF19, NIP7, DEPDC1B, HEATR1, ACAT1, RERE, PTBP1, ACBD6, PHF5A, FRAT2, CTU1, ERMP1, DPH1, CCT2, GTPBP4, MPHOSPH6, TUBGCP5, DDX51, CNKSR2, MRPL9, GTF2F2, XRCC6, RBBP7, RSL1D1, CLPP, ST6GALNAC4, TIMM13, SARNP, MFSD2A, SRSF2, DHX38, EIF1AX, CLNS1A, FPGS, MED17, PRELID2, ALKBH1, RRP1, SNAPC4, EIF4E2, IDH3B, SLC39A14, HSPA14, LUC7L, PWP2, AGAP3, MRPS9, FAM81A, SMYD2, TSR2, PRODH, SCAF4, UBR1, TOP1MT, PHF14, MMACHC, HELQ, MRPL37, KIF24, PIK3C3, PPM1D, DESI1, NUSAP1, LDHA, PLEKHH1, KPNA1, INO80E, PRDX3, PHAX, MRPS23, MAT2A, LSM12, AHSA1, RPA2, TMPO, CDC34, NUP153, ABCB7, CACYBP, USP15, CGREF1, PSMB7, DNA2, SLF1, PRIM1, SYT14, TOPBP1, AP1G2, GSTP1, CHEK1, ACVR2B, PREP, MRPS18B, SETD4, GTF3A, HCCS, MIOS, SF3B3, BRCC3, RNASEH2C, HHEX, MTRR, CDT1, IFT38, CTNNBL1, INTS3, NUDT1, DMXL2, CCDC85C, PDS5A, USP31, RBM39, SNRPA, ISY1, PYCR2, COIL, PODXL, ADH5, MCM7, ATPAF2, RTEL1, DNAJC9, KPNB1, MBTD1, PPP5C, RBMX2, IGHMBP2, TIMELESS, INTS5, ELOVL4, TATDN2, GPSM2, CCDC43, POU2F1, NDUFAF2, CEP89, UBA2, COX7C, RAD52, ZMYM1, FAM174B, PUS10, ARMC10, DNAJC24, PLRG1, BRWD3, KLHL17, ORC1, CEBPZ, TOMM7, GTF2H1, YTHDF1, NOC4L, CBS, SSRP1, RBM34, MIX23, ERCC5, FAM117B, THADA, NUP35, BLOC1S2, MYBL1, AGK, MATR3, RBM14, INTS2, ELAVL2, PPM1G, DPF1, RRP15, DARS2, POLE, RIPK4, GREB1, MTF2, GEMIN6, OTUD4, EXOSC2, NFYB, NDC80, CILK1, IKZF5, HDHD5, DCAF1, BOLA1, RTTN, PSMA5, PDHX, UBE2S, DCK, UBTF, ATMIN, SOX21, UNG, KBTBD11, COQ7, DDX55, USP10, TXNRD2, LSM5, TOMM5, ARV1, ZRANB2, THEM5, EIF3D, MMGT1, ZDHHC23, VBP1, SMARCD1, KBTBD8, CHEK2, PTPN4, EIF4ENIF1, FASTKD4, IMP3, PTTG1, AKAP1, EXOSC1, LIG1, GMNN, SRRM1, PAK1IP1, MRPL47, XPNPEP3, TRUB2, DHODH, WDR33, SLC12A2, DEPDC7, PSMD7, SYT1, CHTF18, HNRNPR, LSG1, CENPH, POLR3H, KDM6A, LARP7, RSAD1, MRPS15, ATR, RPP40, MYB, EEF1AKMT1, XAB2, PNPO, DNAJA2, TMEM229B, MRPL18, POLR3B, JPH4, ATG2B, SGF29, NUFIP1, QTRT1, WBP11, NOL9, CPSF3, ABHD14A, SRRT, TOMM40, PRIM2, BAZ1A, TNFRSF19, ERCC6L, TIMCC, MKX, MRPL38, MTMR7, METAP1D, NANOS1, TYSND1, TSLIG3A, GLDC, CDC73, CWF19L1, ATP5F1A, TRAP1, GTF3C4, CCNE2, MDH1, PABPN1, TBC1D14, SUPV3L1, AASDHPPT, PDK1, URB1, HIP1R, DNAJC27, WIZ, XPO5, ZFP1, ABHD10, SCAF11, AHCTF1, C2CD3, PGA5, ASF1A, RBM33, CD109, HSP90AB1, RFWD3, DENND2C, WASF1, KRTDAP, JADE2, ZBTB44, HIRA, ASF1B, SRFBP1, LPIN1, KPNA2, BTAF1, EXOSC6, BRIX1, MTR, GATC, JADE3, UMPS, PSMG4, PIP5K1B, PLLP, PTRH2, KLF16, TGS1, ANKRD10, POU5F1, FAM110C, XRCC1, TET3, SIGIRR, TMEM186, BCAS2, REV1, GNL3L, SNRPG, CKAP2L, POLR2K, PPP4R3A, NUP133, MTX2, GUF1, KIFC1, EIF5, TSHR, PMS1, RRN3, MSH2, MRPL1, TCEA1, TINF2, BUB3, TWNK, CDK1, SRGAP2, RNASEH2A, ALDH3A1, SAFB, RAPGEFL1, DDX27, CCDC86, DUSP2, PRPF3, RPAP1, SMCHD1, CLP1, RPAP3, SLC35A4, LMNB2, ALAD, UQCRH, TFAM, CDC42BPG, PCBP1, RWDD1, GNA15, MRPS28, CFDP1, RPS6KA6, UQCC1, TRIM37, CHST13, PPIP5K2, DCPS, EIF2B1, GTF2H3, DARS1, MRPL21, BMP8B, VDAC1, AMN, CPPED1, COQ2, DNMT3B, CDC45, PRPF39, NXPE3, ELAVL4, FRAT1, ECT2, CELF1, SETDB1, POLE2, PDSS2, PMF1, PSMD3, TNFRSF13C, CRY1, DNMT1, SYT7, DPH7, DDX11, MRPS22, TUFM, TRMT61A, DTWD2, PMM2, PARN, FBXW7, PPM1F, FJX1, SRSF3, MTG1, SEPHS2, ARHGAP19, CRYZ, MDH2, QDPR, TADA2A, RPL22, SLC25A12, PELP1, NOP14, PLEKHA7, KCNJ4, TERF1, MRPS11, MRPL22, CTDP1, RFX3, NXT1, DHX9, NDC1, MRPL11, CHORDC1, SMARCC1, CCDC137, SUV39H2, ALKBH8, NOP53, PRPF4, TNPO3, TAF1D, MTBP, BEND3, RRM1, RNF220, TAF5, DPH3, TMEM70, ESF1, TFB1M, FIGNL1, SLC25A33, CDH1, TAF4B, SLBP, LRRC40, RNF125, METAP2, POM121, RUNDC3B, TUT1, DNAAF5, TRMT11, SHLD2, SAP30BP, CPSF1, NAP1L1, IL15RA, MCM5, HNRNPD, ABRAXAS1, PRKCE, NR1I4, NDUFA12, RPL7L1, HS6ST1, GSTM1, CLPX, SNRPE, COX7B, AP1S3, BAP1, PRKAR2A, PIM2, LZIC, NKRF, GLS2, BUB1, SMN1, EIF3L, RBM38, RPP14, PTCD3, PLEK2, FCF1, DNAJC11, CEP68, MRPL44, WDR74, SCO1, NEK2, SRSF4, PRPSAP1, NUP160, CASP2, UBAP2, PARP2, SRD5A1, CDC6, MTFMT, PNO1, EXOSC3, MAGOHB, UBOX5, SMC3, DOT1L, TACC3, PRELID3B, SLC5A6, CTCF, ERH, PCYOX1L, RBFA, ITPK1, BOD1, BCL2L13, PLCL2, NFKBIB, EXOSC10, SGO2, CENPW, EI24, LPL, HDDC2, ESRRA, TXLNG, DHX37, SLC2A6, STK39, MSH6, TXNL4A, TIMM50, CCT5, PITPNB, TLCD1, DOHH, MRPL13, EEF1D, INTS7, CLSPN, POLR1D, TCOF1, CCT3, PSMB10, SETD6, CCNJ, KLHL8, ACTR6, FOXRED1, LARP4, MAD2L1, RAB33A, USP45, DGKZ, UTP18, GTF3C2, ZBTB40, PHF7, CBX1, USP36, DDX1, HNRNPL, NOL8, HOOK1, SMC2, UCHL5, VARS2, PPRC1, OSBP2, PFDN4, TMEM147, L3MBTL2, MRPS30, GFM1, CSTF1, AURKB, FKBP3, MRPL16, RNPS1, PTGES2, TAF9, AFG3L2, UBE2C, SAMD12, SAP30, SP6, RUMY1, PACS1, COX4I1, PIGQ, SMARCA5, MGST2, DDX19A, UQCR11, MPP3, LIN7C, SP9, FDXR, RNASEH1, SBK1, METTL8, ISG20L2, DEPDC1, ANLN, ERCC8, CEP78, CDCA8, EIF4E, WDR76, PSME3, ISOC1, EIF3B, RWDD4, SAMM50, POLQ, POLR2J, CNTRL, SRSF1, ACIN1, KANK3, TENT4B, UTP20, COPS7B, MAK16, KLHL42, BOLA2, LUC7L3, ZBTB12, KDM7A, MRPL49, TBC1D25, SURF6, THRAP3, KIF2C, PINX1, RNF126, CEP76, NUP205, NAA50, SURF2

Column: supp_29.8.803_Table_S4Myc_Chip-Seq_and_RNA-Seq_analysis_of_reprogramming_cells.xlsx-12-Myc_bound_rep_genes_D2-Myc-repressed_target_genes_at_D2
Caption: Supplemental Material
Genes (1421): ZDHHC18, ARHGAP1, P4HA3, IARS1, CPT1A, TAPBP, BIRC3, CIB2, RAB36, CORO1B, MGAT1, PCDH1, SERPINB9, GMPPB, RCN2, ATP1B1, KLF2, BUB1B, DNAJB14, CGNL1, PDLIM7, PRMT2, FBLN5, FLII, GGCX, ADSL, SLC1A5, DECR1, COL4A1, ATF5, CDON, IRF1, PLA2R1, TXNDC16, TGFB3, DNAJB4, PCSK9, CRISPLD2, KCTD2, CASTOR2, CPE, FURIN, COPZ2, GTSE1, GSN, GADD45A, H2BC11, ADGRG6, TNS3, RPS5, ATG9A, VLDLR, NPM1, AMOTL2, METRNL, LOXL3, MTHFR, COL5A3, GNAI2, SEMA7A, ASAH1, IGFBP7, GRAMD2B, DDIT3, SMAD7, NUDT16, GASK1B, ZMIZ2, SNX24, FGFRL1, NDN, LGALS1, THOP1, TRIM3, SDC3, RPS27A, SLC2A13, RPL3, RPF2, HEY2, SMYD5, DRAM2, GDPD5, CORO6, RCN3, FADS3, MBNL2, DENND2A, PCBD2, GARNL3, STAT3, SNTA1, SEC24D, CXXC5, MGAT3, TIPIN, KIDINS220, MMP16, SMS, TIMP3, MIB1, SUCLG2, GBP3, UNC5B, EPHB3, AXL, PDXDC1, FLNC, ADAT2, HM13, CDC42EP4, NPDC1, CCNE1, POLR3E, IZUMO4, GALE, RUVBL2, ITFG1, PXDN, STEAP2, CSGALNACT2, GALNS, MMP11, PLPP3, S100A4, RAI14, MINDY2, TBXA2R, TIMM9, VAMP5, APBB1, YDJC, SEC23A, POP1, DTX3, DSTYK, PSMB8, MSN, LPP, SC5D, SLC7A6, IRS1, PCSK5, DDX18, HBEGF, IER5L, ARHGDIG, GPC1, DACT3, POLD4, F3, HIP1, KANK1, NACA, KCNIP3, PDE7B, PTP4A3, MN1, ANP32E, ADI1, FN1, TMEM98, NFIL3, TMEM50B, NES, ADRA2A, TMED3, RHOC, VTI1B, FARP1, MAMDC2, MCRIP1, FKBP10, GPR176, FOSL2, SLC4A2, RIT1, RPL11, PLIN2, GSTM4, TNFAIP3, P4HA1, TLN1, LTBR, DCTD, KRR1, EXOSC5, RPS6KA1, RASL11B, S1PR1, CCDC92, FAM20A, TWIST1, HTR1B, CERS4, SNX30, USP11, DAG1, ARL2BP, SMPD1, TMBIM6, PGM2, DAP, ATXN10, STARD3, DEF6, TMEM97, ARSG, MED4, SLC19A2, NPTN, INPP5A, PARVA, LHFPL2, GNB4, TDRD7, ZFYVE1, LAPTM4A, DERL1, DTD1, COTL1, GPR153, TNFRSF1A, KLHL30, STX7, CERCAM, NBEAL1, GBP2, ATL3, STOML1, GTPBP2, ZEB1, DNAJC4, NOP2, VWA5A, POLD2, FLT1, GPATCH4, UAP1L1, PRMT1, RRBP1, RNF19B, SLC2A1, RAB43, HCFC1R1, CHRNB1, SORT1, PEG3, ACOT11, TENT5A, CTDSP2, PPA1, ARL2, NUCLEOLIN, BCAR3, PRKACB, PARP9, SNAI2, GAA, PSME2, MXRA7, FIS1, STAT1, TNFRSF12A, TRAM2, PRNP, TOR1AIP1, CCDC74A, ATN1, PLEKHF1, OLFML2B, HMGN5, IGFBP3, RPS6, PTGS2, SNX13, COL12A1, SERF2, HEXA, RAB4B, SHMT1, RHOJ, POLR1B, KDELR2, NOX4, GPX4, ELAC2, SECISBP2L, CHST11, SLC35B4, MRGPRE, NECTIN2, RPS3A, GNS, TROAP, GRINA, OSMR, GPX7, VCL, AMOTL1, RHOQ, OSBPL5, HAND2, ENTPD6, PLEKHO2, FYCO1, DNASE2, TRAPPC2, LMF1, RNF166, NBL1, MLLT6, RPL36, NELL2, RHBDD1, NEURL2, COL8A1, NLRX1, SCFD1, WDR81, CAMK2D, CTSL, MAGEH1, STX2, TAF9B, HACL1, SLC50A1, JAK3, CNP, PRRC1, LTBP2, FEZ2, PRPSAP2, SDC4, EIF5A, RND3, NAA10, SLC36A1, NIBAN1, IMPDH2, H2AX, UGDH, COL4A5, TMEM53, RMDN2, TXNIP, LEPROT, ESYT1, CNIH2, RPS16, SNN, LCLAT1, ACTN1, SLC29A2, MMP28, VAX2, GPC4, NPC1, OPLAH, GREM1, TINAGL1, GIPC1, TSC22D3, MARK4, UTRN, AURKA, SDAD1, MYBBP1A, PDIA5, TBC1D2B, FICD, DCXR, ECE1, XKR8, MAN1C1, AGTRAP, SYNPO, FGFR2, PKD2L2, NUCB2, TUSC3, GADD45G, PXMP4, CSF1, LYSMD3, RARA, MCRIP2, RAB3IL1, CEBPD, CYBA, THNSL2, PMEPA1, WNT5A, TIMP1, TBL3, GLRX3, BCL2L1, SORCS2, PKD1, TMEM63A, SLC27A3, SEMA6D, HACL2, REEP5, AOX1, SMARCD3, CYB5R1, CKAP2, PJA2, ARRDC4, PAQR8, SH3BGRL3, NUP37, SLC38A12, ZEB2, ITGB5, ARSJ, FUCA1, VGLL3, CYB5R3, USP18, TACC1, AGRN, CTDSPL, ARHGAP23, AGL, EMX2, COL4A2, PRSS23, MRTO4, ARHGEF28, SLIT3, DUSP5, GLRB, RPS9, WLS, B4GALT7, AMN1, TFRC, NSUN2, AFF3, SERPINH1, RUNX1, H1-2, RANGRF, YPEL3, RRP12, FAM13B, PWWP3B, WFS1, COL1A1, ATP11C, PSME1, IL1RAP, SLC16A1, ETS1, GUCY1A2, PLXDC2, RASSF6, CHID1, INPP4A, MOSPD2, STRADB, RPL7A, CREB3L2, PXK, CAV1, KDELR1, MEA1, MXRA8, RRP1B, IL4R, CALHM5, RORA, ZSWIM6, TTLL7, COL8A2, ANKRD44, LRIG1, TPM2, SLC1A6, SCARF2, TLE6, ANGPTL2, XYLT2, SPRED3, GLIS3, LIMS2, LRP1, CRLF2, WNT11, ENHO, TMEM167B, MTHFD1L, EBF1, PDGFC, G3BP2, SLC23A2, SLC7A7, GALNT10, FAM162A, PRMT5, LYNX1, NEDD9, FAM185A, CDC42EP2, RCL1, RPL14, TMEM119, LAMB2, ATL1, PLPP1, NUAK1, ATP6V0A2, ARL1, PYGB, HSPB6, ID3, ATP6V0D1, SIRPA, ME3, MPDZ, SPHK1, DKC1, PLIN3, SLC24A3, AK4, CCN4, GSAP, GREM2, MFHAS1, DDX21, CSAD, WSB2, ANTXR2, SLC2A8, RAB30, HDAC7, IER3, PSMG1, LYAR, RAB13, MEGF8, SHISA5, TMEFF2, WIPI1, RAB5B, CRIM1, FLOT1, ALPK1, SELENOW, GPAM, CCN1, LRRC27, LDLR, RCN1, S1PR3, IKBIP, FLNB, CTSB, CDCA3, NID2, ZFYVE21, TEAD3, SCN1B, LARGE1, PLEKHH3, GULP1, SERTAD4, FBXW4, SDC2, TNS1, KLHL36, CCNG2, B4GALT1, LRP8, PGAM1, NCAM1, C1QTNF2, HOXA5, PYGL, ITGB1, CDC42EP3, YIF1A, NABP1, TMEM200A, DIPK1B, PHLDB1, AAAS, ADGRA2, TGFB1I1, GRN, TMEM176A, TTYH3, PHF1, TM2D2, CST3, CHPF, CFL2, IRF9, ORMDL3, INF2, CPEB1, TRNP1, SLC7A5, CCM2, BZW2, SAMD14, SAR1A, BNIP3, TCTA, MTHFD1, TSPAN11, MYOF, POLR1E, SERPING1, SPAG9, FKBP4, RPL5, DUSP10, GSR, HOXC5, LTBP3, ESYT2, WDR77, SNAPIN, NOTCH1, CHPF2, AFF1, UBTD1, PLEKHG2, YPEL5, ARPC1B, NFKBIE, HOXB9, RSL24D1, DOP1B, AARS1, DYSF, RPL27, MATN2, FNDC1, PCOLCE, MIF, NDRG4, WDR46, BLCAP, CNN3, ACTA2, WNT9A, MARVELD1, SYDE1, RPL6, PTPA, CRLF1, PTPRB, LBR, SELENOM, LRRC15, LAMP2, VDR, NHP2, MGLL, FGD3, LIX1L, NRP1, EPHB2, PLPP5, GNL3, B4GALT5, ALCAM, CD248, TMEM8B, ADAMTS5, CDK14, SAMD4A, IL17RC, PALLD, MAF, JDP2, ACADSB, MYH9, TNFRSF1B, PECR, FHL2, STX6, MRC2, GLE1, CASP9, PLEKHO1, ANXA3, USP28, SIPA1L2, APRT, RELB, IL6, CD99L2, SYN1, SINHCAF, NOB1, NOLC1, RIPK2, CTSA, EPHA4, IGF2, SLC12A4, NLGN2, CMTM3, FBN2, APLP2, SULF1, PCK2, PARP3, ITGA5, MDGA1, PLAU, PDK2, OLA1, IL3RA, ZCCHC24, CDC42EP1, NOP56, AEBP1, BCL10, CEMIP2, NEXN, SHC1, LIN9, AMDHD2, EMP2, CRIP2, ICA1L, PDE8B, HOXA6, SHMT2, SEL1L, DDR1, SLC27A1, PDLIM5, SHISA4, NUPR1, FHL1, GABARAP, PAFAH1B3, ATP5MC1, IGSF3, CHST14, IGFBP2, RGS10, SLC39A13, MYO10, RPL4, CDKN2B, IRAK2, RRS1, SNX32, SORBS3, PPID, TLE5, ITPA, MGRN1, NPTX2, RNF130, SERTAD1, DCAF5, PWWP2B, HNRNPA1, SET, KRCC1, CDC20, PPP1R3B, SERINC3, MYLIP, SQSTM1, PLA2G15, ARF4, PLSCR3, CD320, DECR2, KIF23, HHAT, FSTL3, MCAM, MYADM, SYNC, NEK4, MICAL2, CFH, CTTN, F2R, BDNF, VILL, B3GLCT, GNAO1, LASP1, COL5A2, BTD, MROH1, MFGE8, C1QTNF12, IFRD2, KLHDC8B, PA2G4, TRPM4, TRAPPC6A, TP53, PLOD3, PRPS1, STIM1, PLEKHG3, KDELR3, MYCL, COL2A1, WASF3, CDCA7, BRPF3, NAGK, PCDH19, WBP2, PDE6D, FSTL1, DIP2A, PARM1, TGFB1, TBC1D8B, TMEM106B, ADSS1, PHYH, ERRFI1, SVEP1, YBX3, CAPN6, RTN4, PIDD1, CD47, POFUT2, NRBP1, HEXB, TCERG1, NPC2, PRDX5, SLC25A5, COL5A1, ADM, ABHD12, ZFP36, HDAC5, PKD2, ZBTB4, TCF4, KAZALD1, PRRG4, NYNRIN, IFNAR1, LONRF1, TBC1D20, VGF, TNS2, DGAT1, AHCY, ATP9A, MCPH1, TPM1, TBC1D23, PKDCC, ANP32A, CYP1B1, ULK2, TLL1, HSPD1, ALDH1A2, CSRP1, RAB2B, EFCAB7, PEAR1, FES, GLB1L, UNC5C, EPB41, NOP16, EYA1, EHBP1L1, PRMT3, ID4, EHD2, DYRK3, GPHN, FMNL3, TAP2, BACH1, GFRA1, LITAF, NME4, CCDC80, UBQLN4, FKBP7, H6PD, ATAT1, STAT2, XAF1, SEC16A, DDR2, NFE2L1, CCN2, NCBP1, COL1A2, RRAS, SERBP1, TSPAN2, BOC, EMG1, RCC1, ATP6V1G1, FLNA, PIF1, ALDH1A3, HOXB5, MPRIP, ABCE1, CENPV, VASN, HMMR, CKAP4, CCDC126, HTR2A, RUSC2, TMEM127, FCHSD1, LHFPL6, NOP10, EBNA1BP2, ITPRIPL2, ELOVL6, ZFPL1, SRGAP3, ADAMTS1, SLC29A3, EFEMP2, KARS1, CHST12, EVI5L, PIGP, DOK5, KLHL13, MYO1C, RPS13, FRMD6, IL11, POR, XRCC5, SEMA3A, GALNT17, SLC39A1, MYL6, FBXO36, PMP22, ARHGEF10, RASA4, MCF2L, EVA1B, PLD1, PLXND1, IGFBP5, PPAN, FAT4, RPS25, RPS18, ADRA1B, AGA, KMT5A, SLC12A7, ADAMTS2, CASP8, TSPAN18, RNF157, MYO9B, CDCA7L, TGFB2, LATS2, EMILIN1, SMAD6, TRIM62, SGCE, RB1CC1, METTL27, P2RX4, FAM171A2, ANO6, MCOLN1, SYT17, TSPAN9, UCKL1, CPQ, PARP4, WNK1, WWC2, HES1, SRC, APLP1, CAP1, TNRC18, FZD2, GOLIM4, TLCD2, HOXA10, OS9, ATG10, EYA4, ATAD3A, LRRC59, FLRT2, AP3D1, STXBP1, ARFGAP1, ITM2C, FBXL2, MAP1LC3B, LTBP1, GGTA1, ADRA1D, DCTPP1, MAPK3, PUS7, LRRK1, RPS27L, CTH, ANKRD50, FUBP1, THYN1, EPHB6, PCGF6, CD63, PTTG1IP, TCAF1, FAM114A1, ASAH2, DNM1, TSC22D2, TLR3, FLOT2, TRIP13, BMP1, CAP2, CDC42EP5, GLG1, TMEM123, KLHL24, DUSP1, RAB18, STX5, WDR1, SLC35F5, PPP1R12B, BASP1, RBMS3, ASH2L, ABCC4, PAQR7, MAP1LC3A, TOR3A, ST3GAL5, MARCKS, CITED2, RAB22A, CLIP2, RRP9, ARL4C, AIMP2, SPEG, ARHGAP31, RPL22L1, TECPR1, UCHL3, HDLBP, SRD5A3, AHRR, SNX21, PXYLP1, CHSY3, PTMS, FZD1, CAVIN3, CHST2, RAET1E, LPAR1, MAN2B2, TIAM2, ANKRD12, SPARC, CASP6, SEMA3F, TCEAL8, AP3M2, PRPS2, ARHGEF17, HMGB3, MAMLD1, IAH1, NOP58, CSPG4, OLFML3, PTK7, LARS1, ITGAV, DCBLD2, SHROOM1, GAS6, QTRT2, CLTC, SNX33, SLC35A2, THY1, ACP2, SLC19A1, HMGB1, EEF1B2, RECK, LOXL1, HOXC10, RPLP0, NUCB1, PMM1, NAXE, APH1B, SNRPF, ITM2B, NAT14, DPYSL3, SGPL1, CACNA2D1, ATRN, CDH11, TARS3, PHF6, DLC1, WDR4, NLE1, AMPD2, P3H1, SCPEP1, XBP1, LBH, EFNA2, SERPINE1, GHR, CTTNBP2NL, KLF6, ZYX, INHBB, ECHDC2, TES, KIF1A, IRGQ, TWSG1, RGMA, PLCD1, PRRG2, AFF4, FOXO3, ILK, ST3GAL1, DDIT4L, DNER, ERLEC1, HYI, GPX8, SLC9D1, IPO11, PIK3IP1, MYC, ATIC, RPL9, GNAS, DUSP6, ANPEP, CRELD1, ATP6V0A1, DGUOK, TRIM56, EDA2R, IDUA, ADAMTSL4, TRAF5, SNRNP40, SUN2, HSPE1, RCC2, ITPRIP, NACC2, FMN1, SH3BP4, MYO1D, GRK6, AKTIP, GOT2, SH3KBP1, VARS1, OPTN, CXCL14, RAN, MOV10, PABPC1, TPD52L1, PLOD1, FAM161A, FKBP14, TTC27, CUEDC1, SETBP1, PLK1, GDI1, PRRX2, HCFC2, CHAC1, FBN1, ACOX1, CALU, TNIK, CX3CL1, TMSB4X, SGCB, PLEKHA4, IL6ST, LMO1, DHRS3, TIMP2, PPFIBP1, CALML4, ELK1, GNG8, NMRAL1, REEP6, PRKD1, RPL8, MICAL1, SRM, ENO2, PABPC4, TMEM205, PSAP, THBS1, ARHGEF40, PLD3, POLR1A, SARAF, SPRYD4, FAH, CHRD, ARHGEF2, DNAJA4, RPL7, ST3GAL3, COLEC12, RIPOR1, CPXM1, OAF, SHOX2, KLC2, CDH2, RNF11, UHRF1, FKBP1B, ZER1, HS1BP3, ADD1, DLK1, THBD, PTPN23, TCAF2, RARRES1, ADAMTS6, SNED1, NAGA, TNK2, TNFAIP2, MEIS1, GART, SPSB1, SERTAD3, GCAT, CAD, AMFR, MRPS27, TRIB3, RPL29, CDH24, WDR12, VAT1, FBXL7, PARVB, OLFM1, PRKD2, MMP17, GRWD1, GLT8D2, SELENON, LOX, HERPUD2, DPYSL2, DBN1, UPF3B, ARFGAP3, SLC27A4, PCDH18, GNB5, TMEM86A, FNBP1L, IRX1, SMPDL3B, FGFR1, FCGRT, ARHGDIB, P4HA2, LRRC28, PACS2, HSD17B11, HGSNAT, RPL18, ATP6AP1, TTYH2, COPB2, DENND2B, PRICKLE1, S100A6, DNASE1L1, ADAM19, BLVRB, PDE3A, UBE2L6, MDK, PALM2AKAP2, JAK1, B2M, IGF2R, HOXC8, PRKG1, ROPN1L, SORBS1, ZMIZ1, SRXN1, PSAT1, ANK3, RBPMS, GLT8D1, COL6A2, EFNB2, HSPG2, SGCD, FNDC3B, GATA3, CACNA1G, PTMA, MOXD1, NXPH4, ZZEF1, XPOT, AGFG2, CSTB, MAP1A, WBP1, TNFRSF11B, SEC22B, ANXA5, BBC3, GXYLT2, CAPN2, WDR5, GOLGA3, KCTD10, COL16A1, BMPER, TRPV2, MPP2, TNC, FBL, APBB2, C1QTNF6, SPACA6, RHBDF1, QSOX1, APCDD1, DCAF6, ADAM9, DNPEP, PIGK, FBLN2, IGBP1, FBXO8, FABP3, PLA2G7, SKAP2, NIFK, DUSP9, VOPP1, CCDC136, GAR1, DVL3, WDR43, AFAP1, HSPA1B, MTCH1, BPHL, SLC41A2, ETV4, PODXL2, EIF2AK2, RIGI, TSPAN17, SOX9, ITGB3, SGSH, PHLDB2, SLC44A2, BCL2L2, RUVBL1, SUMF1, SNX5, NAGLU, AKAP12, UBE2H, TTC28
